Paper: PMC10093674
Gene lists read by software from the paper's tables and supplementary files (Rummagene). Names were converted to human gene symbols, whatever the organism studied; row order is not kept.

Column: cancers-15-02096.nxml--Genetic_Markers_N
Caption: that showed the highest hazard ratio for OS was image-derived progression at 3 months (**Table 4**)  Cox regression for OSDeathHazard RatioProgression at 3 moProgression at 6 moProgression at 1 yRace WhiteTP53KRASEGFRSTK11KEAP1LRP1BPRKDCRBM10KMT2D
Genes (10): EGFR GRM3 KEAP1 KMT2D KRAS LRP1B PRKDC RBM10 STK11 TP53

Column: cancers-15-02096.nxml--Predictors
Genes (9): EGFR KEAP1 KMT2D KRAS LRP1B PRKDC RBM10 STK11 TP53
